Paper: PMC8445225
Source: Rummagene, which extracts columns of genes from supplementary tables. Genes are given as human symbols even where the study used another organism, and not in the table's order.

Column: cdr-3-959-SupplementaryMaterials.xlsx-Suppl_Tab_6_ABC_mutations-Gene
Caption: Supplementary Materials
Genes (5): ABCC1, CFTR, ABCA1, ABCB1, ABCG2
